Gene lists read by software from the paper's tables and supplementary files (Rummagene). Names were converted to human gene symbols, whatever the organism studied; row order is not kept.

Genes (17): CHST11 GAPDH IKBKE RAPGEF1 RSAD2 MRAS SOCS1 ADAR MAPK12 MTMR4 FADD CAMK2G P2RX6 ENO2 TRIM13 DOT1L DAG1
Column: 41598_2024_72992_MOESM2_ESM.docx-0-Primer_name

Paper: PMC11439951
